Paper: PMC8274489
Gene lists read by software from the paper's tables and supplementary files (Rummagene). Names were converted to human gene symbols, whatever the organism studied; row order is not kept.

Column: Table_1.docx-0-gene
Caption: Click here for additional data file
Genes (7): ANK3, DHRS7, EBAG9, IFNG, NME1, ZFR, ZNF22
